Gene lists read by software from the paper's tables and supplementary files (Rummagene). Names were converted to human gene symbols, whatever the organism studied; row order is not kept.

Genes (21): APOBEC3B, APOBEC3C, APOBEC3D, APOBEC3F, APOBEC3G, APOBEC3H, APOBEC4, APOBR, APOC1, APOC2, APOC3, APOC4, APOD, APOE, APOF, APOH, APOL1, APOL2, APOL3, APOL4, APOL5
Column: crc-24-0153_figure_s7_supps7.pdf-0-APOBEC3A

Genes (20): CXCL11, CXCL12, CXCL13, CXCL2, CXCL3, CXCL5, CXCL8, CXCL9, FAS, FOXP3, IL10, IL18, IL1A, IL1B, IL2, IL21, IL23A, IL27, IL33, IL34
Column: crc-24-0153_figure_s7_supps7.pdf-0-CXCL10

Genes (14): ABCA1, ABCD3, ABCD4, ABCG1, ABCG5, ABCG8, ANGPTL3, APOA1, APOA2, APOA4, APOA5, APOB, APOBEC1, APOBEC2
Column: crc-24-0153_figure_s7_supps7.pdf-1-Unnamed_0

Genes (21): CCL20, CCL21, CCL22, CCL24, CCL25, CCL7, CCL8, CD19, CD3D, CD3E, CD3G, CD4, CD40, CD40LG, CD55, CD70, CD80, CD86, CD8A, CTLA4, CXCL1
Column: crc-24-0153_figure_s7_supps7.pdf-1-CCL2

Paper: PMC11362717
